Paper: PMC12661086
Gene lists read by software from the paper's tables and supplementary files (Rummagene). Names were converted to human gene symbols, whatever the organism studied; row order is not kept.

Column: FSN3-13-e71230.nxml-TABLE_1-Selenoprotein; FSN3-13-e71230.nxml-TABLE_2-Selenoprotein
Genes (13): DIO1, GPX4, GPX2, GPX6, DIO3, GPX3, GPX1, TXNRD2, MSRB1, TXNRD1, DIO2, SEPHS2, TXNRD3
